Paper: PMC9389017 (part 1 of 2)
Source: Rummagene, which extracts columns of genes from supplementary tables. Genes are given as human symbols even where the study used another organism, and not in the table's order.

Column: fimmu-13-955441.nxml--Genes
Caption: articles on bioinformatics define these 33 genes as pyroptosis-related genes (29–32), as detailed in **Table 1**  Pyroptosis-related genes from literatureAIM2CASP1CASP3CASP4CASP5CASP6CASP8CASP9ELANEGPX4GSDMAGSDMBGSDMCGSDMDGSDMEIL18IL1BIL6NLRC4NLRP1NLRP2NLRP3NLRP6NLRP7NOD1NOD2PJVKPLCG1PRKACAPYCARDSCAF11TIRAPTNF
Genes (33): IL18, NOD1, GSDMC, PRKACA, GSDME, GPX4, NLRP2, AIM2, NLRC4, PLCG1, CASP4, CASP9, ELANE, NOD2, IL6, NLRP6, CASP6, TIRAP, NLRP7, CASP5, NLRP1, GSDMA, CASP1, IL1B, CASP8, SCAF11, GSDMD, GSDMB, TNF, PYCARD, PJVK, CASP3, NLRP3

Column: Table_2.xlsx-PD-Gene
Caption: were OP DEGs. In addition, the expression of other pyroptosis-related genes was not differential (**Table S2**)  Result of pyroptosis-related genes of differentially expressed analysis  Click here for additional data file
Genes (30): CASP8, CASP3, GSDMD, NLRP7, CASP9, IL6, GPX4, SCAF11, NLRP6, PRKACA, NOD2, PLCG1, GSDMC, CASP1, PYCARD, CASP5, NOD1, TIRAP, NLRP2, ELANE, GSDMB, AIM2, NLRP3, IL1B, CASP6, IL18, CASP4, NLRC4, TNF, NLRP1

Column: Table_2.xlsx-OP-Gene
Genes (25): CASP5, IL18, AIM2, SCAF11, CASP3, CASP9, CASP4, PYCARD, IL1B, NLRP3, GSDMD, ELANE, CASP6, IL6, GSDMB, NLRP1, GPX4, NOD2, CASP1, NLRP2, TNF, CASP8, NOD1, PRKACA, PLCG1

Column: Table_8.xlsx-Sheet1-GENE
Caption: pyroptosis genes (AIM2, CASP3, GSDMD) with AUC > 0.5 in both diseases were selected (**Table S8**)  AUC of key crosstalk and pyroptosis-related genes in PD and OP  Click here for additional data file
Genes (15): CYTIP, PRKCB, TNF, CASP3, CASP8, EGFR, ARMCX3, HCK, PRKACA, ITGAL, GSDMD, CD37, AIM2, IL18, CASP6

Column: Table_4.xlsx-pina_database_result-node1
Caption: obtain 1409 genes, including 32 pyroptosis-related genes, 64 crosstalk genes, and 1313 bridge genes (**Table S4**)  Filtered PINA result in detail  Click here for additional data file
Genes (93): PRKACA, CASP4, MMP13, TNF, IL1B, GSDME, KMO, ADGRF5, KRT15, CASP8, NLRP1, ARG1, STRA6, FMOD, CYTIP, CD37, UCP2, XDH, LAX1, CCN1, IL6, CREB3L2, PYCARD, CASP1, KRT16, CASP9, NLRP2, EREG, NASP, ANXA6, HSPB8, MMP12, NLRP3, NOD1, GPX4, NNMT, IL18, KCNA3, NOD2, PLCG1, KCNN3, UNG, RIPOR2, CASP6, DDIT4, ITGAL, EGFR, HSD11B1, TPST2, APBB1IP, PDE4B, GRIP1, SCAF11, DENND5B, COL15A1, GSDMA, GSDMB, SYNE1, CDC42EP3, CHST2, TIRAP, GSDMD, NCKAP1L, NLRP7, ZBTB38, ARMCX3, NIP7, HCK, ABCA12, ELANE, AIM2, CSRP2, AADAC, E2F8, CDK14, TTC39A, PRKCB, NLRC4, CASP5, ST6GALNAC4, BCAT1, NES, RFC5, NLRP6, HBB, TMEM140, FCGR2C, KLF2, ENPP2, CASP3, TEK, IGFBP5, CCN4

Column: Table_4.xlsx-pina_database_result-node2
Caption: obtain 1409 genes, including 32 pyroptosis-related genes, 64 crosstalk genes, and 1313 bridge genes (**Table S4**)  Filtered PINA result in detail  Click here for additional data file
Genes (1323): RAB18, PRKACA, AAR2, CLDN7, PTPN11, SMARCE1, TFAP2A, NEK4, F7, PTGES3, HIP1, STUB1, AKAP12, HNRNPL, SMARCD1, SH3GL2, LPA, CCDC8, HSPA9, XRCC6, ST13, PLA2G4F, RPL17, CEBPZ, LONP1, FXR1, PPBP, TELO2, MCL1, PTPRB, CBX3, SRSF2, RNF31, SGF29, WDCP, ACIN1, CASP1, PDE4D, NUCLEOLIN, SNRNP200, NMT1, H2AX, BECN1, MCM6, GRB7, INPP5D, PLCG1, KDM1A, SSBP1, PRPF40A, CFL1, CHD5, CNBP, SOS2, H2BC3, PPP2CB, NSUN2, RPS12, LEMD3, PPM1A, RFC4, FBL, SERPINE1, ERBB3, VAV3, SVIL, UGGT1, RUVBL2, BCL2L1, EEF2, RPA3, SRC, BLM, THBS1, SEC61A1, AKAP9, CP, UBQLN2, KRT77, OR8D2, CHTF18, SPATA2, EZR, TMSB4X, NUDCD3, PDIA6, RPLP1, THOP1, IGFBP3, PRKCZ, CDC73, DYNC1LI1, NOD1, KCNA5, MTNR1B, MDM2, PCDH1, COPS6, SLC43A3, PTBP1, RNF2, BIRC5, UFL1, ATG16L1, TUBG1, KRT5, GJC2, RBBP7, CASP7, SRSF3, DDX5, SF1, PES1, STAT5A, LAT, YARS1, PRKN, DRD2, EZH2, INPPL1, KLF16, HECTD3, IMPDH2, FBXW7, IBTK, GK, AR, BCAR3, RAB5A, ANXA2, CACNA1I, TRAF2, SNCA, EWSR1, TNFAIP3, TGFBR1, VTN, CFLAR, GCN1, HSP90AB1, TRIM27, SHC1, TSPO2, TCOF1, IGDCC4, PKP3, MAPK14, MAP1LC3B, PPP1R18, SFN, PRPH, NEFL, TUBB4A, JAK2, GRIPAP1, ACTC1, S100A10, NUMB, CDK5, PLEKHA7, DONSON, PAK1, AGAP2, VCP, ARF6, PLAG1, SNRPD2, SH2D2A, GPR152, PLXNB1, RPL11, PLS3, H2AC12, IDH3B, SSRP1, SCAF1, TUBB4B, KCNQ1, TMX2, IKBKB, WAS, NR3C1, NOD2, CD53, CASP10, PLEC, PTPRJ, MRE11, H2AC4, SMURF2, RGS16, SQSTM1, SAFB2, CCDC120, MCM5, BIRC6, TLR2, USP2, HDAC7, PXN, SLC9A8, PER1, ACTN4, PCBP1, TAB2, PSMB1, MAP3K3, VCAM1, TNFSF9, ABL1, NUCB1, MAPK3, RAP1A, FAF1, SYK, ADD1, NTRK2, PHC3, KRAS, RPS19, LNX1, DPF2, BMPR2, SACS, PPME1, ARPC5, SUGT1, MOCOS, CAMK2G, RPLP2, SMC1A, ARL1, GPR42, SNW1, GRIN2B, NTPCR, PTK2, FARSA, GRN, TWF1, IL1RAP, SETX, PRKD1, WWP2, CDC37, CHUK, CEP44, DMD, RBCK1, DNM2, HDAC2, GABBR1, KIT, APOC1, STT3A, HMGB2, SAMHD1, GRB10, UBB, ZNF747, FGF2, RFC3, MYL6, HNRNPU, CTTN, UBR2, CDCP1, CNP, USP50, PPP2R5E, ZBTB33, DDB1, MEOX2, EIF3E, BTK, CEBPB, DAPK1, TNIP2, HBA1, KRTAP10-8, ATP5F1B, KRT14, STK24, KRT40, WDR6, MCM3, CALR, CDC45, PRKAR1B, YWHAG, KRT9, SPAST, IFI16, TAB1, ITGB1, FUS, CYTH4, KRT13, MAVS, STAU1, CANX, PYDC2, MYO1B, VDAC1, KRT6C, FASLG, APOE, CAMK2A, NEK7, FKBP5, RAB11A, UBXN1, GZMB, ANXA7, LIG3, MAP3K7, EIF5B, ZUP1, ESR1, SKIC2, MTUS2, PIP5K1A, AXL, TAF15, SLTM, BLK, MYL12A, HIF1A, SRRM1, PYCARD, PTPRK, SMC2, CCNC, DCN, RRP1B, FLT1, NUP107, SCYL2, CLCA2, NCAM1, FIS1, ATP4B, CASP8, HNRNPA1, RPL38, BAG2, CLU, PIK3R1, PSEN2, SPEN, ZIC1, PTP4A1, RPS27, RANBP2, PLD1, UBR1, TCHP, SH3KBP1, H2BC12, GSK3A, ZBTB16, MCM4, PIN4, GRAP2, PRKCA, RASA1, UCHL1, NBEAL2, GSK3B, MDC1, CAST, HNRNPK, BBC3, STOM, SNRNP70, NSF, GARIN5B, EXOC5, EIF2S1, CUL2, NTRK1, METTL14, RPL3, SEC13, TSC22D1, IL13RA2, RIF1, LYN, NDUFS1, GATA6, SOS1, AMOT, CDK11B, PDGFRB, CSNK2A1, NLRP3, BCAR1, MCM7, HCFC1, SEMA4C, QTRT2, KRT8, BUB3, SYNE4, ZNF688, TEKT2, GAPDH, PTPRC, MALT1, HDGF, ZNF232, BIRC2, MDM4, MIA2, MAPK1, PCNA, KRT71, LARP7, BCL2L10, VAPA, CASP9, PPP1R12C, BCR, RBM39, KRT10, RC3H1, FCGR2A, SERPING1, FYN, IRS2, PSIP1, EIF3M, UMPS, DPP7, H1-4, UBE2M, MAX, CREB1, H2BC10, NTMT1, ATG4D, CREB3, ARHGAP32, EIF4B, ZNF292, MYO1D, THEM6, MAPK9, FN1, TRAF6, QDPR, DNAJA2, EPB41, MEPCE, ALDOA, RNF123, CCDC146, SORBS3, F2, SHARPIN, C1QC, GRID1, LRIF1, LRRK2, RAPGEF1, SRSF7, NPHS1, BTRC, NLRP12, PRDX6, ERBB2, XRCC5, PSEN1, H1-2, RYR2, SNRPA1, HP, VDAC2, PSMC5, YWHAB, SOCS7, TRIM38, C1QA, LMNA, ATP5F1C, AGR2, SPICE1, LGALS1, PIAS1, KIFC3, CATSPERT, OBSL1, CAMTA1, TFE3, SNX1, HSCB, PSMD2, CSF2RB, PTK2B, DOK4, USP9X, NLRP5, IL37, KRT80, PCED1B, NUP153, IPO7, DDX3X, CROT, CARD8, PLEKHA4, MAP4, BIRC3, EFTUD2, AIFM1, PDGFRA, ESR2, TAB3, AMPD3, CARD11, LRRC59, JAK1, SHC3, BAG3, SPTAN1, PPP2R2A, MET, HSPA8, VIRMA, TLR4, KRT16, TMED2, GMEB1, APEX1, SHMT2, GJA5, ARFIP2, UHRF1, IPO8, EHD4, TRIM23, CCDC47, ATIC, PARP1, ECPAS, VDAC3, DHX33, RBBP4, EMD, RC3H2, PRKAR1A, CDK1, LTK, KIF11, CEP170, LUC7L3, RPS3, ZP2, CREB3L1, CRYAB, PHF14, STAT5B, RPS18, RPL6, A2M, TXLNB, AP2M1, SLC25A3, SLC39A9, ADAM12, ADAR, PEBP1, NOLC1, KRT17, GRIN1, RIPK1, KLK3, PEG3, DNM1, G3BP1, RPL37A, TRIM25, CSK, LCK, TOMM22, SEC24B, NOS1, CCND1, ITCH, PPARG, FAM209A, PKN1, DNAJC11, HSPD1, TEKT4, PDLIM7, PTPN5, DCC, RPS4X, ZDHHC17, RANBP9, TBCD, KPNB1, DDX24, STAT3, TTN, PRNP, USHBP1, NUMBL, H3C1, HTR3A, BMX, SERPINB4, HSPA1A, TRAF1, BAG6, H1-1, H2BC12L, MAPK6, KHDRBS1, OLFM4, RLF, XIAP, PDLIM5, ETF1, SMC3, USO1, H3-4, H1-5, COG6, SERBP1, APBA3, NLRP1, SPARCL1, STIP1, DDX39A, HYOU1, PTPRG, AKAP7, PHRF1, VAC14, ARNT, ENO1, PDZRN4, SSR4, COPS5, ALB, BCL2, TNS3, BIRC7, KRT78, ITGA2, HRAS, TRAPPC11, ITGA4, AKT2, SH2B3, APBB1, TPM4, RAC1, HNRNPC, TANK, ARRB2, ILK, MLH1, CST3, ARC, TRIM14, GYS1, PKN2, HLA-B, POU2F1, BMI1, RPS6, ZSCAN12, PHB1, AP4E1, RAB7A, EPS15, RGS2, PTPN7, VIM, APAF1, GRIA1, COXFA4, RPL7A, PIK3R3, PSMA7, KRT18, CFH, UNC119, ERBB4, HSD17B13, CCDC88A, NCLN, BGN, RYR1, RAF1, TUBA4A, NDUFS3, MACF1, CBX1, OR2T6, KRT79, PARP2, STYX, TPM3, MAGED2, TJP1, LRRK1, MSH2, RPL34, CASP14, GAB2, DERL1, PDE4DIP, MAP2K2, MYLK3, TRAF3, CUL4B, YWHAE, EXOC8, LRPPRC, SEC16A, CD2AP, ELAVL1, PFKP, PECAM1, BCL10, DNAAF5, CFD, TFPI, CASP3, ATN1, TSEN34, AGER, IRS4, RFC1, CRK, BCAP31, CABLES1, CRKL, SACK1C, DGKG, VAV1, KRT19, SP1, STRAP, MARCKS, CSTA, PTPN12, RPA2, RPS27A, FBXO7, PARK7, KIAA2013, CAD, ILKAP, RNF6, HMGB1, ABI2, MLF2, TECR, ACSL3, IL1B, HNRNPD, FNDC9, CHKB, EIF3B, PIK3CB, TPP1, CUL3, CTDSPL, TFRC, LTN1, MAPK8, MS4A3, AGO2, RB1, CASP12, KRTAP10-9, UBR5, TIAM1, PITPNA, STAT1, GNAI2, TXNIP, P4HB, PPP3CA, HADHB, KRT2, CKAP4, HSPB1, FLII, MTDH, NCOA3, PTPN6, BAX, WAC, ATM, DDX18, PPP2R1A, TUBGCP2, RING1, LAMP1, PICALM, ABI1, OTUD7B, CALM2, ARFGEF3, RPL4, TICAM1, NDRG1, RPL22, ATP2A2, GRIA4, KRT81, MAP4K1, ABCA6, ERRFI1, RASGRP3, CISH, KCNMA1, DOK1, SMURF1, DDX19B, ATXN2, POP1, MMS19, HMGN2, ABL2, UBC, APOA4, CFTR, CFB, ARIH2, HAT1, SLC25A22, CBL, FADD, NEDD4, CLTC, NIN, GNAS, SOX2, RANBP3, SUZ12, ARHGDIA, APH1A, NCAPH2, MFF, SYNCRIP, ITGB5, RESF1, TNIK, MYC, TAMM41, CD82, NXF1, BRAF, APOC2, PANX1, MYO1C, DYNLL1, MIER1, ARHGEF5, SLA2, FGR, ABRAXAS2, PABPC1, ARRB1, GRB2, PLD2, ATP5F1A, HSPB2, MMP14, KRT83, EHMT2, KRT6B, HABP4, EIF2AK2, CDC42, KRT74, DCPS, ASAP1, SLC1A5, SERPINB9, RPS24, PSME3, ALOX5, LUC7L2, C1orf216, CDH1, PLA2G4B, MAPT, TRIM29, NOP56, DOK2, PNO1, MYL3, SOCS1, KRT1, RAD50, TGFB1, SIRT7, ABCF2, SRF, DDX50, ITGB4, TXN, TNPO1, PPIB, PAK2, PRKCD, SF3B1, XPO1, PALM2AKAP2, HNRNPA2B1, PIK3R2, EIF2S3, PSMA1, PRDX1, DHRS2, GRB14, MCM2, RHOA, SERPINA1, RACK1, NDN, IRGM, ZAP70, PPP5C, RPL13A, TNFSF10, CREBBP, PRKCE, ARHGEF2, ROBO3, MYL4, EPHA1, RPA1, FGA, RPS13, STXBP1, ELN, APOA2, CHD3, KRT73, APC, CCHCR1, SYN1, PNKP, HUS1, LAPTM4B, FBXO6, ADNP, SPP1, ADRA1B, YBX1, TXNDC2, IKBKG, HPRT1, RPL15, NSD3, PDPK1, DUSP18, IKBIP, RPS8, MRPS5, NCK1, TNK2, APP, MOV10, IL18, UCHL5, U2AF2, PPP1CA, DMWD, CARD9, RBX1, NUP93, KRT34, PIM1, PDS5A, RBBP6, FAS, YWHAQ, AP3S1, MKI67, SUGP2, UBASH3B, PIK3CA, ADIRF, LCP2, PTEN, MAP3K14, PCYT1A, OTUB1, PTCH1, TSG101, KRTAP10-7, TSPAN12, NELL1, COPE, PALB2, ACTB, SNAP25, IL16, TTR, CTSL, CDK2, FAM20C, NR2C2, KRT82, MAP2K1, UBE2N, TGFA, ATP2B1, HGS, ABCE1, F12, MRM3, GPATCH4, TUBB, HSP90AA1, ACSL5, ITGB2, TNIP1, CDK11A, ANXA1, RPS10, GSN, ALDH3A2, CAV1, NPM1, GFAP, APPBP2, RPL13, PARP10, SHANK2, MYH9, H3C13, ILF2, GSTT1, MAP1LC3A, CD22, ZNF426, LZTS2, CASP2, CTNNB1, COPA, HSPE1, ABCA1, DYRK1A, NFE2L2, CHTF8, FLNA, AQP6, AIRE, UBE4B, KIAA0232, PF4V1, PAG1, MAP4K5, STK4, THRAP3, ITIH1, KRT86, CHD4, CNMD, KRT6A, CDC5L, APOC3, GMNN, CD177, TERF2, TTPAL, SH3GL3, GNA13, EFNB1, KRT72, SFPQ, SGO2, CCAR2, VASP, HDAC1, ATP1A1, ARAF, SPATA31A7, RAP1GAP, EIF3I, GRK2, DISC1, PRTN3, CACYBP, MBD3, TOP1, CLPP, PLAUR, GOLGB1, SMPDL3A, RPL23, LDOC1, TRAF4, WRNIP1, PRPF8, CDK9, BID, SCARB2, CSF3R, CALM1, OR3A2, NUCB2, IKBKE, IDH1, AGTR1, AP1M1, ITK, CHMP4B, LACTB, TRIM41, PIN1, ZZZ3, JARID2, C10orf67, AKAP8L, HNRNPF, CCDC59, PKIA, TBK1, CAMK2D, TP73, DEDD, RRAD, GJB1, PRDX2, TPD52, SERTAD3, TMPRSS2, EIF4G2, SPEF2, TNFRSF1A, JUN, TP53, SLC25A5, TFCP2, TRIML2, SLC25A1, PELO, TTC23, HPX, DCTN1, CLTA, GPS1, SOCS5, CUL1, IRAK1, SRP72, CAND1, UBA52, PUS1, DNAJA1, EVL, SPTLC1, RALBP1, EP300, PRKDC, HSPA4, UPF1, BRCA1, IMMT, HUWE1, API5, TUBGCP4, BANF1, SUV39H2, EIF3K, GAS7, TRADD, ICAM1, FCF1, SCN5A, CNOT1, IQGAP1, HDAC6, CRB1, PTPRS, MYO6, SH3BP1, DSP, RPS20, LMNB1, PRSS3, H1-10, PTPRR, HNRNPM, KIAA1217, SRPK1, CDK15, CYTH2, IGFBP2, ZNF638, IFT57, RCC2, KRT85, EXOC6, AKT1, MEFV, NUP85, IFT54, MFHAS1, KRT7, IL6ST, GAB1, PIK3CG, HSPA5, LRP1, FHL2, GABARAPL2, CUL5, EIF6, OPTN, CUL4A, SRPRB, GOLM1, RIPK2, AHSG, NLRC4, TOP2A, SNAPIN, AGA, TPM1, FOS, MBP, LDB3, RPS3A, SH3BP5, FMR1, EEF1B2, PPP2CA, SLC25A13, HTT, AP2B1, NAIP, EGLN3, CLEC17A, MAPK13, PLCG2, XK, AP2S1, RET, CDKN1A, TMX4, KRT3, PKM, EED, DNTT, H2BC11, HNRNPH1, TFAP2C, PML, SMARCA5, MYCBP, RHPN1, HCLS1, KEAP1, RHOU, CMSS1, YWHAZ, CAPN1, RIGI, MSH6, NF1, NFAT5, CDK18, DNAJA3, TCP1, KRT4, YWHAH, CALU, GOT1, UGDH, AURKA, DICER1, MCFD2, FBXW11, LAS1L, TUFM, DRC4, GBF1, NOTCH2NLA, APOA1, TLN2, TUBA1A, RPL7, RCN2, DEPDC1B, HEXIM1, EEF1A1, KLC4, DTNBP1, H2AC18, RPL10, ZNF598, S100A4, EIF4A3, PDCD6IP, TNFRSF10B, PLA2G4A, UQCRC2, GKAP1, DCD, U2AF1, RNF34, B4GALT1, CASP5, HSD17B10, ZC3HAV1, PDZK1IP1, ITIH2, PTMA, RECQL4, CYLD

Column: Table_3.xlsx-Sheet1-pyroptosis
Caption: pyroptosis-related genes. These 18 genes were defined as paired genes to be further studied (**Table S3**)  Paired genes in detail  Click here for additional data file
Genes (8): CASP6, PRKACA, CASP8, AIM2, GSDMD, IL18, GPX4, CASP3

Column: Table_3.xlsx-Sheet1-crosstalk
Caption: pyroptosis-related genes. These 18 genes were defined as paired genes to be further studied (**Table S3**)  Paired genes in detail  Click here for additional data file
Genes (10): HCK, RFC5, NIP7, ARMCX3, UCP2, KMO, CD37, ITGAL, CYTIP, PRKCB

Column: Table_5.xlsx-string_database_result-node1
Caption: pyroptosis-related genes, including 1381 nodes, and 40855 edges, was obtained using the STRING database (**Table S5**)  SRTING result in detail  Click here for additional data file
Genes (1295): PTEN, PLCG2, MMP14, F2, DSP, SPAST, PLXNB1, THOP1, TWF1, KRT71, FAS, F12, TP53, SGF29, PER1, STAT5B, GAPDH, AP2M1, CLU, CNMD, NELL1, TXN, IPO8, CARD9, FARSA, MAGED2, BCL2, NPHS1, PLCG1, HNRNPK, NEK7, SCAF1, H2AC8, JUN, STOM, MCM7, LUC7L2, NDUFS1, KCNN3, ST13, TGFBR1, NLRP2, PDE4B, FKBP5, CATSPERT, SOCS5, TCHP, APBB1IP, RPS3A, NIP7, GJC2, BIRC3, FCGR2A, TNPO1, TIAM1, LRRK2, ACSL3, KRT79, SYNCRIP, PPP2CA, STIP1, DCTN1, CHST2, USP50, MDM2, SUV39H2, TERF2, VASP, STK24, HSCB, NTRK2, LTN1, KMO, BIRC7, PLS3, MAVS, RNF6, VAV3, ABCA1, ABRAXAS2, HDAC6, IRAK1, COXFA4, UBASH3B, MAP3K3, COPS5, COL15A1, TNIP2, HSD17B10, BCAP31, XPO1, HSP90AA1, SERTAD3, KRT8, RBBP7, RPL3, ALDOA, SPTLC1, VAPA, CLTA, CALM1, RING1, ALOX5, DOK1, CLPP, HSPB8, ARF6, PTPRK, RPS18, RAF1, IRS2, GSDME, MMP12, ARHGDIA, PIK3R3, RAB7A, DNAJC11, KRT1, THRAP3, RAB18, SNRPD2, ELAVL1, MLH1, AADAC, IL18, HSPB2, FBXW11, GRID1, KRT85, LRRC59, TNK2, PLAUR, EED, MSH2, TRAF4, CAND1, RPS20, CDK5, PSIP1, NEK4, HUS1, GSDMD, KRT14, SHC1, NASP, HNRNPF, PTPN7, RASA1, RPL13A, CALR, EIF3B, FN1, RPA2, APAF1, TXNDC2, SMC2, SNRNP70, ITGA4, PSEN1, PARK7, KIF11, SLC25A5, APOA1, ANXA7, IL6, HSPA4, IKBIP, RAPGEF1, MAP2K2, EZH2, UBA52, RIGI, CAMK2A, PRKCE, IL1B, SRC, WWP2, UNG, GRB14, PTPRG, RAD50, LNX1, BIRC5, ITIH2, PARP2, CYTH4, ANXA6, AIM2, RASGRP3, ECPAS, IRS4, TUBG1, HSPA1A, LONP1, CFL1, GOT1, EHMT2, RPS19, HEXIM1, HGS, SERPINE1, EMD, KPNB1, PPM1A, NEDD4, TNFRSF10B, RFC1, DISC1, TBK1, BCL2L1, PRKAR1A, DNAJA1, CCDC8, DDB1, HPRT1, UBE2N, RPLP1, MCM5, EPHA1, AQP6, SORBS3, C1QA, H2BC11, SF1, RPS27A, CDC73, PITPNA, ARPC5, STT3A, BAG3, SRSF2, MAP3K14, NOD1, RBM39, CD22, RFC5, IMMT, PRKN, DRD2, TTN, CYTH2, MBP, KLC4, MKI67, VCP, SLC25A13, RPS24, CFB, TJP1, RPS6, MS4A3, PEG3, HRAS, DHX33, APOC3, PTBP1, FUS, NUCB2, YWHAB, DDX50, HAT1, SPEN, MYO1C, ARNT, B4GALT1, CLDN7, SH2B3, CST3, FMR1, CDC42, STUB1, TP73, BIRC2, HP, GSK3A, SRSF7, USP2, RB1, PDE4DIP, PPARG, PANX1, TRIM25, HPX, ARHGAP32, NUCB1, TUBA1A, CASP14, RLF, PLAG1, MOCOS, OBSL1, RPS3, UMPS, ADAR, SETX, DYNLL1, PKM, DMD, HECTD3, SERPING1, ATG16L1, SERBP1, RBBP6, KRT83, CTNNB1, VIM, CUL4A, NNMT, HNRNPM, FGR, CD37, AGAP2, HDGF, GNAI2, DNAJA2, FHL2, ALB, PPME1, ADIRF, PRKCZ, PRNP, SNW1, DICER1, LCP2, PSME3, CCAR2, OTUD7B, PHRF1, RRP1B, NCAPH2, TNIP1, RECQL4, KRT4, HNRNPL, NMT1, MAPK3, CKAP4, RAP1GAP, RCC2, PDIA6, STAT1, NLRP3, CCHCR1, CACNA1I, EWSR1, EIF3K, PTP4A1, LTK, DDX18, NEFL, KRT15, APOC1, NOS1, SRF, PCNA, TNF, RFC3, DCN, H2BC3, IL37, EIF3M, ILK, YWHAQ, AP2B1, PELO, NCK1, CISH, BCR, S100A4, IKBKB, PTK2B, PCED1B, PTPN6, MCFD2, MYL4, TICAM1, RC3H2, HTR3A, EXOC8, DONSON, PSMA1, HADHB, LRPPRC, ATXN2, LMNA, YWHAE, AKAP12, UCP2, SFPQ, GPX4, RPL13, NUMB, RET, CCDC47, EEF1B2, JAK2, KRT7, NCKAP1L, CHD5, IDH3B, XRCC5, LAT, NUDCD3, PPP2R5E, CFH, SNRPA1, RRAD, MCL1, ITGB2, PTPRJ, GRIP1, DOK4, GRIPAP1, MEOX2, BMX, TANK, KIFC3, KRT5, EIF6, ADNP, PABPC1, ERBB2, LRRK1, LAS1L, DNAJA3, PCBP1, ELANE, RBBP4, SOS2, UQCRC2, PRTN3, SLC43A3, ATP2A2, PIP5K1A, MAP3K7, EPB41, FAF1, TRAF6, PEBP1, PKP3, HMGN2, NES, RPA3, FBXW7, INPP5D, U2AF1, COPA, CCDC120, ATM, ITGA2, RANBP3, CDCP1, ABL2, PIK3CG, CCDC146, GSK3B, HSD11B1, ABCA12, MTUS2, STAU1, PAG1, AURKA, DRC4, CASP8, GPATCH4, EFTUD2, PHC3, PPP2R1A, LMNB1, IDH1, FBXO6, RACK1, MEFV, MCM4, LRIF1, HSPD1, KRT80, PRPF8, TOP2A, DDX24, GRB10, RPL38, STRAP, KIT, PLD1, KRT6B, RHPN1, SMURF1, RANBP9, ENO1, RAB11A, MYLK3, TMPRSS2, SMARCA5, DEDD, ARHGEF2, PCDH1, SEC13, PDPK1, EIF3I, SOS1, WAS, TLN2, KIAA0232, NF1, PRKD1, H1-1, PALM2AKAP2, PIK3CA, KRT6C, RPL10, ENPP2, HNRNPU, ANXA1, MAP4K1, CASP10, KIAA2013, AP4E1, STK4, SP1, ABCA6, RIPK1, CDK11A, PRKAR1B, LGALS1, APH1A, PRKACA, ADRA1B, GMEB1, SMPDL3A, DCC, BCAR1, HSPA8, STXBP1, QDPR, AKAP7, PALB2, TRAPPC11, MIA2, AKT2, CASP9, RBX1, MALT1, BIRC6, IL16, PLEKHA4, PHB1, NCAM1, ITGB4, MAX, DERL1, TMSB4X, ACTC1, IL1RAP, ABI1, RAC1, HSPA9, CD53, KHDRBS1, GBF1, SNAPIN, PTPN5, UBQLN2, RHOU, ARC, BTK, NDN, IL13RA2, ERRFI1, TXLNB, RPL7A, KRT13, CHD3, GRIA4, UCHL5, STAT5A, APOA4, CALU, GRIA1, PTPRR, FXR1, HSPB1, TIRAP, LAPTM4B, HIP1, CASP2, MMS19, THBS1, MDC1, FLII, CTSL, LYN, AGTR1, NR2C2, LAMP1, PDLIM7, KRT82, FASLG, MLF2, MYL12A, H2AX, HCK, UBB, KRT16, APEX1, MACF1, NTRK1, ATP4B, LIG3, GNAS, AP2S1, PPP2R2A, RIF1, CASP4, HDAC1, VAV1, IL6ST, PPIB, CLCA2, EIF4A3, CACYBP, RYR1, SACS, BAG6, APC, DPP7, KRT3, TOP1, MRM3, MYO1D, MAP1LC3A, TNFSF10, EGFR, PTGES3, TFAP2C, HTT, SUGT1, NLRP5, ITK, GRB7, HDAC2, NLRP12, AHSG, CSRP2, CAMTA1, TECR, ARFIP2, ARRB1, SHC3, SERPINA1, ILF2, ACTN4, NPM1, UBR5, EP300, BCAT1, SFN, SYNE1, CDC37, SAMHD1, CUL1, PPP3CA, CHUK, CSNK2A1, AP3S1, NUP153, HSP90AB1, MRPS5, EGLN3, SH3BP5, NUP93, CRYAB, SEC61A1, GCN1, TFCP2, TFPI, GRIN2B, PRKDC, CTTN, CANX, EIF2AK2, DDX39A, SRPK1, ASAP1, ARHGEF5, CASP3, COG6, GK, GAB1, BUB3, TFRC, TPD52, EREG, UBR2, DGKG, RGS16, PIN1, BGN, PTMA, IGDCC4, CAV1, NOLC1, U2AF2, SPP1, FAM20C, CBL, ADGRF5, SMARCD1, CUL3, TRIM23, NTMT1, TRIM27, TSG101, PIAS1, CROT, ATIC, MRE11, PNKP, UHRF1, TNFRSF1A, OTUB1, DNM2, ATP1A1, CUL2, DDX5, SMC1A, GJB1, PRPF40A, HNRNPA2B1, PSMD2, PTCH1, BRCA1, TRAF2, PICALM, BAX, SH3GL3, ABL1, XRCC6, PRKCA, DOK2, KRT77, NCLN, RPS13, PLA2G4F, RPS12, NTPCR, RAB5A, IKBKE, PRSS3, IFT57, PIK3CB, CMSS1, NLRP7, MTDH, TNFAIP3, ARFGEF3, SF3B1, UBR1, P4HB, RANBP2, CRKL, GATA6, HBA1, FGA, BCL10, EEF1A1, PAK2, PAK1, ZBTB38, UPF1, EHD4, MAPK1, PDS5A, GRB2, BBC3, DDX19B, TNIK, APPBP2, SMC3, PML, TUBGCP2, TAF15, CNP, PUS1, MYO6, PKIA, SEC24B, MOV10, DNTT, CDC45, KRT78, COPS6, PLD2, RBCK1, AMOT, PRDX6, RYR2, AGER, ABCF2, TRADD, PYCARD, LZTS2, KRT81, CEP44, NLRP1, NDUFS3, H2AC18, TUBB, SRSF3, UCHL1, KLK3, SPATA2, CHTF18, DEPDC1B, IKBKG, TUFM, APBA3, CHMP4B, BCAR3, SLC25A3, SNAP25, G3BP1, RESF1, CREBBP, MMP13, LAX1, AAR2, SUZ12, ARG1, BCL2L10, COPE, METTL14, ARMCX3, KEAP1, TPM3, OR3A2, S100A10, SEC16A, SHARPIN, VDAC1, TUBA4A, KRT18, PKN2, HNRNPC, TRAF1, GAS7, EIF4B, SPTAN1, GAB2, PTPN11, ATP2B1, SH3BP1, CHKB, SQSTM1, APP, KCNMA1, CFD, CAMK2G, LCK, VCAM1, SKIC2, ARL1, API5, TGFB1, CDK15, CAD, SHMT2, TFAP2A, HNRNPA1, RPL7, EIF3E, TCP1, PPBP, ESR2, RPL6, PPP5C, DAPK1, RPS10, PDLIM5, TUBB4A, DNM1, DMWD, NBEAL2, SH3KBP1, MSH6, NLRP6, RFC4, TMED2, RNF34, SOX2, CAMK2D, A2M, APOC2, USP9X, VIRMA, CRB1, VDAC3, GABARAPL2, CDK18, APOA2, CARD8, AGO2, AIRE, HSPE1, H4C6, LUC7L3, AKAP9, MEPCE, CDKN1A, EVL, VDAC2, ITIH1, PARP10, BMPR2, FAM209A, CREB3L1, H1-2, TNFSF9, ROBO3, PLA2G4A, PKN1, AP1M1, JARID2, KDM1A, RPL17, PFKP, TGFA, FBL, RPS8, CARD11, CREB1, MET, IPO7, ACTB, PIN4, SSRP1, MDM4, RPA1, PIK3R2, MARCKS, ERBB4, CCNC, PLA2G4B, TRIM29, DDIT4, ARAF, CSK, MYO1B, TAB2, CD2AP, CREB3L2, GOLM1, SGO2, NDRG1, EXOC6, PECAM1, ICAM1, HIF1A, MFHAS1, NR3C1, TRAF3, KRT72, TAB1, MAPT, DNAAF5, AMPD3, TOMM22, PDGFRA, KCNQ1, LPA, BLK, ERBB3, TRIML2, AXL, NAIP, PCYT1A, ATP5F1C, RPL34, ETF1, KRAS, PSMA7, ACSL5, BID, ITGAL, PRKCB, CEBPB, CSTA, KRT6A, TFE3, SCN5A, ITGB1, EXOC5, TLR4, PRKCD, MAP2K1, MAPK9, FLT1, CBX1, HBB, GRAP2, SRRM1, TRIM14, NOD2, SRP72, KRT34, OR8D2, H1-10, CDK1, CCDC88A, RALBP1, CP, MYL3, FGF2, NIN, DYRK1A, SYN1, GRN, NSUN2, DHRS2, SCAF11, KRT40, PTPRS, CDK11B, MYH9, CASP7, CTDSPL, GSN, RUVBL2, MCM3, AKT1, HUWE1, GSDMB, APBB1, PARP1, CHD4, SLA2, IQGAP1, ESR1, QTRT2, MAP4, ITGB5, SH2D2A, KRT10, HCFC1, CD177, MAPK13, AIFM1, MFF, SRPRB, OR2T6, HMGB1, FOS, BMI1, ACIN1, BAG2, HDAC7, PTPN12, PPP1CA, CUL4B, ITCH, POU2F1, CFTR, CAPN1, PLEKHA7, RNF123, BRAF, SOCS7, MYC, GYS1, RNF2, TBCD, CLTC, GABBR1, EZR, FYN, DCD, KRT2, CSF2RB, CNBP, ADAM12, LDOC1, TLR2, ABCE1, PDE4D, TAB3, CFLAR, CAST, PRDX1, TPM4, HNRNPH1, GSDMA, RPL4, UBC, C1QC, KRT73, PTK2, NLRC4, EEF2, ALDH3A2, AGA, ANXA2, STRA6, GRIN1, NFE2L2, IRGM, RPLP2, CASP5, HLA-B, PSMB1, IFI16, ELN, ATP5F1A, PDCD6IP, PES1, SSR4, NUMBL, ATG4D, MTNR1B, IBTK, APOE, GMNN, KCNA3, FIS1, TMX2, CYLD, MBD3, GOLGB1, TUBB4B, GPS1, CASP6, AGR2, HCLS1, PIM1, PRDX2, JAK1, DUSP18, PTPRC, SMURF2, PSMC5, SOCS1, H3-4, EIF2S1, RPL15, CREB3, FBXO7, SLTM, NUP107, GKAP1, PPP1R12C, NXF1, NOP56, PXN, H1-5, CDH1, SLC25A22, EFNB1, IMPDH2, RIPK2, MAPK6, HNRNPD, TEK, HSPA5, CASP1, OPTN, RC3H1, PTPRB, TXNIP, BECN1, HABP4, FADD, LDB3, RPL37A, GRK2, CEBPZ, TCOF1, SCARB2, RPL22, SSBP1, SYK, KRT74, LRP1, MIER1, NSF, STAT3, CUL5, WDCP, F7, NUP85, SNRNP200, ARRB2, LEMD3, HYOU1, GJA5, SHANK2, ILKAP, NUCLEOLIN, ATN1, KCNA5, EIF5B, DCPS, SIRT7, IGFBP2, PNO1, CABLES1, CDK9, RPL11, PPP2CB, CSF3R, RPS4X, GNA13, TPM1, MAPK14, YWHAH, DTNBP1, TTR, BTRC, GZMB, CHTF8, DPF2, IGFBP5, IGFBP3, CDC42EP3, EIF2S3, RPL23, GFAP, HMGB2, MAP1LC3B, E2F8, CD82, UBE2M, MCM6, SH3GL2, RHOA, AR, SNX1, H2BC12, UBE4B, H3C12, KRT9, MAP4K5, CNOT1, CDK14, ATP5F1B, MCM2, CALM2, YWHAG, POP1, FCF1, EIF4G2, MAPK8, FLNA, PIK3R1, KRT19, CDK2, EPS15, SPARCL1, ARIH2, ABI2, PSEN2, DYNC1LI1, CDC5L, SNCA, UBXN1, ADD1, RIPOR2, MYL6, KRT17, H3C13, CCN1, BLM, SAFB2, RPS27, FMOD, LARP7, KLF2, RAP1A, H1-4, CCND1, CYTIP, WRNIP1, CEP170, PLEC, BANF1, INPPL1, NFAT5, DDX3X, LACTB, CRK, NCOA3, AKAP8L, YBX1, PDGFRB, CBX3, CLEC17A, RNF31
